Paper: PMC10509474
Source: Rummagene, which extracts columns of genes from supplementary tables. Genes are given as human symbols even where the study used another organism, and not in the table's order.

Column: fonc-13-1255164.nxml--Protein
Caption: in the cell cycle pathway were lower than -5 kcal/mol ( Figure 7 , **Table 1**)  The docking affinity of safranal binding to key targetsAKT1mTORPI3KCASP3CASP7PARP1CCNB1CDK1CDK6
Genes (7): CASP3 CDK6 PARP1 AKT1 CDK1 CASP7 CCNB1
